Paper: PMC12911393
Source: Rummagene, which extracts columns of genes from supplementary tables. Genes are given as human symbols even where the study used another organism, and not in the table's order.

Column: msystems.00922-25-s0005.xlsx-NHBE_Fn_So_vs_NHBE_uninfect-Gene
Genes (271): ABAT, ABCB9, ABLIM2, ACBD5, ACSS3, ADGRA2, AFMID, AJUBA, ALAD, ALS2CL, AMIGO2, ANGPTL1, ANKRD33B, ANKRD45, AREG, ARMC5, ATF5, ATP2A1, BCL2A1, BIRC3, BMERB1, BMP6, BOLA2-SMG1P6, BPGM, BRPF3, BUB1B, CACNA1G, CARD6, CCDC97, CCL20, CCL3, CD40, CD83, CEBPD, CEP43, CFAP91, CHAC1, CHD3, CHD5, CIART, CKAP2L, CLIP1, CORO1A, CTCF, CXCL5, CXCL8, CYFIP2, CYP7B1, CYRIA, DACT3, DEK, DIRAS1, DNM3, DSC2, DUOXA2, EDA, EEF1A2, EFNA3, ELK3, ELMOD1, ELOVL3, ELOVL4, EMG1, EPB41, EPC1, FBLIM1, FDFT1, FERMT1, FGF9, FIG4, FOSL1, FOXA1, FOXA2, FST, FZD4, GALM, GAS2L3, GCHFR, GJB3, GLCE, GLI1, GMEB2, GOLGA7B, GPR3, GPRIN3, GSTM4, GUCY1B1, H1-3, H1-5, H2AC11, H2AC12, H2AC14, H2AC16, H2BC14, H2BC18, H2BC9, H3C11, H3C12, H3C3, H3C4, H3C6, H3C7, H4C14, H4C4, H4C6, H4C8, HAS2, HDAC7, HEPHL1, HES6, HMGB3, HMGCR, HNRNPL, HOXA5, HSPA2, ICAM1, IL1A, IL1B, IL36G, INHBA, INPP5E, INSIG1, ITFG2, KANSL1, KAT2A, KEAP1, KIF21B, KIF5C, LAMC1, LCA5, LCE1F, LIFR, LMCD1, LMO7, LMX1B, LNX1, LPIN1, LRRC4, LRRC41, LYPD6, MAPRE2, MCCC2, MERTK, MFSD2A, MICA, MICALL1, MPP1, MPV17L2, MSMO1, MT-ATP6, MT-CO2, MT-ND4, MT-ND4L, MT-ND5, MT1A, MUC1, MUC5B, NCAM1, NCEH1, NCF2, NCMAP, NDST1, NEDD9, NFE2L3, NIPAL2, NLRX1, NPAT, OBSL1, PATZ1, PIEZO1, PITX3, PKP3, PLEKHG2, PLEKHN1, PLEKHO2, PLLP, PMEL, POLR2A, POU4F1, PPP1R2, PPP1R3C, PSD4, PTAFR, PTHLH, RAB3A, RASSF9, RCC2, RGL1, RGS12, RGS7BP, RIN3, RND1, RNF150, RORB, RTBDN, S1PR1, SACK1H, SCML1, SCNN1G, SDC4, SERPINH1, SGTB, SH2B3, SKA3, SLC2A12, SLC2A3, SLC2A4, SLC30A10, SLC4A11, SLITRK4, SNAP25, SNAPC2, SOX11, SPHK1, SPRY2, SQLE, SRGAP2B, SSTR2, ST8SIA4, STC1, STK17B, SUSD4, SYDE1, SYNE2, SYT11, SYT2, TAGLN3, TENT5B, TEX30, TGFB1I1, THY1, TLCD3A, TMEM170B, TNF, TNFAIP2, TNFRSF19, TNFRSF9, TNRC18, TNS4, TOX2, TPX2, TRIM13, TRPV3, TSC22D3, TTYH2, TUBA1B, TUBB4A, TYW1B, UBQLN2, UGCG, ULBP1, ULBP2, USP11, USP2, VAT1L, VEGFC, WFDC3, YAP1, ZBTB45, ZCCHC24, ZDBF2, ZNF217, ZNF219, ZNF469, ZNF532, ZNF569, ZNF618, ZNF747, ZNF777, ZXDB, ZYX

Column: msystems.00922-25-s0005.xlsx-NHBE_Fn_So_vs_NHBE_So-Gene
Genes (289): AATF, ABAT, ACBD5, ADAMTS15, ADGRA2, AFMID, AJUBA, ALAD, ALDH3B2, ALS2CL, AMIGO2, ANKRD33B, ANKRD34B, ARHGEF37, ARHGEF38, ARMC5, ATF5, ATN1, BIRC3, BMERB1, BRINP1, CACNA1G, CAPN1, CARD6, CASP9, CCDC97, CCL20, CDCA7L, CEBPD, CEP43, CFAP20, CFAP91, CHAC1, CLCF1, CPA4, CTCF, CUL1, CXCL8, CYFIP2, CYP1A1, CYP7B1, CYRIA, DACT3, DEK, DIRAS1, DLGAP2, DNM3, DPF1, DSC2, DTL, EDA, EEF1A2, EEPD1, EFNA3, EGR2, EHD2, ELK3, ELOVL3, ELOVL4, EMG1, EPB41, EPC1, EXPH5, EYA1, FBLIM1, FDFT1, FERMT1, FGF9, FHL1, FIG4, FIGNL1, FOSL1, FOXA1, FOXA2, FZD4, GAS2L3, GCHFR, GJB3, GLCE, GLI1, GMEB2, GPR3, GSTM4, GUCY1B1, H1-3, H1-5, H2AC14, H2AC15, H2AC16, H2BC13, H2BC14, H2BC18, H2BC9, H3C11, H3C12, H3C2, H3C3, H3C4, H3C6, H3C8, H4C14, H4C4, H4C6, H4C8, HAS2, HDAC7, HLF, HMGB3, HMGCR, HMGCS1, HOXA5, HSPA2, IL10RA, INPP5E, INSIG1, ITFG2, KANSL1, KAT2A, KCNN3, KEAP1, KIF5C, KRT75, LAMC1, LBR, LCA5, LCE1F, LIFR, LMCD1, LMO7, LMX1B, LNX1, LONP1, LPIN1, LRRC4, LRRC41, LRTM3, LZTS1, MAMLD1, MAP2K6, MAPRE2, MATR3, MB21D2, MCCC2, MEPCE, MERTK, MFSD2A, MICA, MICALL1, MLLT3, MPP1, MPV17L2, MSMO1, MT-ATP6, MT-CO2, MT-ND2, MT-ND4, MT-ND4L, MT-ND5, MT1A, MUC1, MUC5B, NCAPH, NCEH1, NCF2, NCMAP, NLRX1, NME7, NOD1, NPAT, NPTX2, OBSL1, PBX1, PCDH20, PCDHB13, PDE4DIP, PEG10, PIEZO1, PKP3, PLEC, PLEKHG2, PLEKHN1, PLLP, PMEL, POLE, POLR2A, POU4F1, PPFIBP2, PPP1R3C, PPP1R3G, PROSER2, PSD4, PTAFR, PTCD3, PTHLH, PTPN23, PTPN9, RADX, RAPGEF6, RCC2, RFX2, RGL1, RGS14, RGS7BP, RIN3, RORB, RTBDN, S1PR1, SACK1H, SCML1, SCNN1G, SERPINH1, SESN3, SFN, SGTB, SIRT1, SLAIN1, SLC20A1, SLC25A53, SLC2A12, SLC2A3, SLC2A4, SLC30A10, SLC4A11, SLFN5, SLITRK4, SNAPC2, SPHK1, SPRY2, SQLE, SSTR2, ST8SIA4, STC1, STK17B, STX11, SYDE1, SYNE2, SYT11, SYT2, SYT5, TAGLN3, TAPBP, TENT5B, TGFB1I1, THAP10, THY1, TLCD3A, TMEM108, TMEM170B, TMEM97, TNF, TNFRSF19, TNFRSF9, TNRC18, TNS4, TOX2, TPX2, TRIM13, TRIM39, TSC22D3, TSPAN5, TSPAN7, TTC9, TTYH2, TUBA1B, TUBA1C, TUBB4A, TYW1B, UGCG, ULBP1, USP11, USP2, VAT1L, WDCP, WFDC3, WNT9A, YAP1, ZBTB45, ZBTB7C, ZCCHC24, ZDBF2, ZNF217, ZNF219, ZNF282, ZNF469, ZNF532, ZNF618, ZNF777, ZYG11A, ZYX
